Gene lists read by software from the paper's tables and supplementary files (Rummagene). Names were converted to human gene symbols, whatever the organism studied; row order is not kept.

Genes (41): AADAT, ACAT1, BRD3, BRD4, EIF6, ELP3, EP300, FGR, GOT2, GTF3C4, HAT1, HDAC1, HDAC10, HDAC11, HDAC2, HDAC3, HDAC4, HDAC5, HDAC6, HDAC7, HDAC8, HDAC9, KAT14, KAT2B, KAT5, KAT6A, KAT6B, KAT7, KAT8, KYAT3, NCOA3, PAG1, PBRM1, SIRT1, SIRT2, SIRT3, SIRT4, SIRT5, SIRT6, SIRT7, SRC
Column: 41598_2025_23772_MOESM1_ESM.xlsx-Table_S1-Table_S1_Post_translational_modifcations_related_genes

Genes (6): CPT1A, EP300, KAT2A, PAG1, SIRT5, SIRT7
Column: 41598_2025_23772_MOESM1_ESM.xlsx-Table_S1-Unnamed_1

Genes (7): EP300, KAT2A, KAT8, PAG1, SIRT1, SIRT2, SIRT3
Column: 41598_2025_23772_MOESM1_ESM.xlsx-Table_S1-Unnamed_3

Genes (26): ABHD17A, ABHD17B, ABHD17C, PPT1, ZDHHC1, ZDHHC11, ZDHHC12, ZDHHC13, ZDHHC14, ZDHHC15, ZDHHC16, ZDHHC17, ZDHHC18, ZDHHC19, ZDHHC2, ZDHHC20, ZDHHC21, ZDHHC22, ZDHHC23, ZDHHC3, ZDHHC4, ZDHHC5, ZDHHC6, ZDHHC7, ZDHHC8, ZDHHC9
Column: 41598_2025_23772_MOESM1_ESM.xlsx-Table_S1-Unnamed_4

Genes (5): ARF1, ARF6, NMT1, NMT2, SIRT6
Column: 41598_2025_23772_MOESM1_ESM.xlsx-Table_S1-Unnamed_5

Genes (408): AFF4, AKTIP, AMFR, ANAPC11, ANKIB1, AREL1, ARIH1, ARIH2, ARK2C, BARD1, BFAR, BIRC2, BIRC3, BIRC6, BIRC7, BMI1, BRAP, BRCA1, CBL, CBLB, CBLC, CBLL1, CBLL2, CCNB1IP1, CDC34, CGRRF1, CHFR, CNOT4, COP1, CUL9, DCST1, DTX1, DTX2, DTX3, DTX3L, DTX4, DZIP3, E4F1, FANCL, G2E3, HACE1, HECTD1, HECTD2, HECTD3, HECTD4, HECW1, HECW2, HERC1, HERC2, HERC3, HERC4, HERC5, HERC6, HLTF, HUWE1, IHO1, IRF2BP1, IRF2BP2, IRF2BPL, ITCH, KCMF1, KMT2C, KMT2D, LNX1, LNX2, LONRF1, LONRF2, LONRF3, LRSAM1, LTN1, MAEA, MAP3K1, MDM2, MDM4, MECOM, MEX3A, MEX3B, MEX3C, MEX3D, MGRN1, MIB1, MIB2, MID1, MID2, MKRN1, MKRN2, MKRN3, MNAT1, MSL2, MUL1, MYCBP2, MYLIP, NEDD4, NEDD4L, NEURL1, NEURL1B, NEURL3, NFX1, NFXL1, NHLRC1, NOSIP, NSMCE1, OBI1, PCGF1, PCGF2, PCGF3, PCGF5, PCGF6, PDZRN3, PDZRN4, PELI1, PELI2, PELI3, PEX10, PEX12, PEX2, PHF7, PHRF1, PJA1, PJA2, PLAG1, PLAGL1, PML, PPIL2, PRKN, PRPF19, RAD18, RAG1, RAPSN, RBBP6, RBCK1, RBX1, RC3H1, RC3H2, RCHY1, RFFL, RFPL1, RFPL2, RFPL3, RFPL4A, RFPL4AL1, RFPL4B, RFWD3, RING1, RLF, RLIM, RMND5A, RMND5B, RNF10, RNF103, RNF11, RNF111, RNF112, RNF113A, RNF113B, RNF114, RNF115, RNF121, RNF122, RNF123, RNF125, RNF126, RNF128, RNF13, RNF130, RNF133, RNF135, RNF138, RNF139, RNF14, RNF141, RNF144A, RNF144B, RNF145, RNF146, RNF148, RNF149, RNF150, RNF151, RNF152, RNF157, RNF166, RNF167, RNF168, RNF169, RNF17, RNF170, RNF175, RNF180, RNF181, RNF182, RNF183, RNF185, RNF186, RNF187, RNF19A, RNF19B, RNF2, RNF20, RNF207, RNF208, RNF212, RNF212B, RNF213, RNF214, RNF215, RNF216, RNF217, RNF220, RNF222, RNF223, RNF224, RNF225, RNF24, RNF25, RNF26, RNF31, RNF32, RNF34, RNF38, RNF39, RNF4, RNF40, RNF41, RNF43, RNF44, RNF5, RNF6, RNF7, RNF8, RNFT1, RNFT2, RSPRY1, SCAF11, SH3RF1, SH3RF2, SH3RF3, SHPRH, SIAH1, SIAH2, SIAH3, SMURF1, SMURF2, STUB1, SYVN1, TMEM129, TOPORS, TRAF2, TRAF3, TRAF4, TRAF5, TRAF6, TRAF7, TRAIP, TRIM10, TRIM11, TRIM13, TRIM15, TRIM17, TRIM2, TRIM21, TRIM22, TRIM23, TRIM24, TRIM25, TRIM26, TRIM27, TRIM28, TRIM3, TRIM31, TRIM32, TRIM33, TRIM34, TRIM35, TRIM36, TRIM37, TRIM38, TRIM39, TRIM4, TRIM40, TRIM41, TRIM42, TRIM43, TRIM43B, TRIM45, TRIM46, TRIM47, TRIM48, TRIM49, TRIM49B, TRIM49C, TRIM49D1, TRIM5, TRIM50, TRIM51, TRIM52, TRIM54, TRIM55, TRIM56, TRIM58, TRIM59, TRIM6, TRIM60, TRIM61, TRIM62, TRIM63, TRIM64, TRIM64B, TRIM64C, TRIM65, TRIM67, TRIM68, TRIM69, TRIM7, TRIM71, TRIM72, TRIM73, TRIM74, TRIM75, TRIM77, TRIM8, TRIM9, TRIML1, TRIML2, TRIP12, TTC3, UBA1, UBA2, UBA3, UBA5, UBA6, UBA7, UBE2A, UBE2B, UBE2C, UBE2D1, UBE2D2, UBE2D3, UBE2D4, UBE2E1, UBE2E2, UBE2E3, UBE2F, UBE2G1, UBE2G2, UBE2H, UBE2I, UBE2J1, UBE2J2, UBE2K, UBE2L3, UBE2L5, UBE2L6, UBE2M, UBE2N, UBE2NL, UBE2O, UBE2Q1, UBE2Q2, UBE2QL1, UBE2R2, UBE2S, UBE2T, UBE2U, UBE2V1, UBE2V2, UBE2W, UBE2Z, UBE3A, UBE3B, UBE3C, UBE3D, UBE4A, UBE4B, UBOX5, UBR1, UBR2, UBR3, UBR4, UBR5, UBR7, UHRF1, UHRF2, UNK, UNKL, VPS11, VPS18, VPS41, VPS8, WDR59, WDSUB1, WWP1, WWP2, XIAP, ZBTB12, ZFP91, ZFPL1, ZFTRAF1, ZNF280A, ZNF341, ZNF511, ZNF521, ZNF598, ZNRF1, ZNRF2, ZNRF3, ZNRF4, ZXDC
Column: 41598_2025_23772_MOESM1_ESM.xlsx-Table_S1-Unnamed_6

Genes (16): CBX4, PIAS1, PIAS2, PIAS3, PIAS4, RANBP2, SAE1, SENP1, SENP2, SENP3, SENP5, SENP6, SENP7, UBA2, UBE2I, ZNF451
Column: 41598_2025_23772_MOESM1_ESM.xlsx-Table_S1-Unnamed_7

Genes (21): COPS5, COPS6, CUL1, CUL2, CUL3, CUL4A, CUL4B, CUL5, CUL7, DCUN1D1, DCUN1D2, DCUN1D3, DCUN1D4, DCUN1D5, NAE1, NEDD8, RBX1, SENP8, UBA3, UBE2F, UBE2M
Column: 41598_2025_23772_MOESM1_ESM.xlsx-Table_S1-Unnamed_8

Genes (8): HERC5, HERC6, TRIM21, TRIM25, TRIM38, UBA7, UBE2L6, USP18
Column: 41598_2025_23772_MOESM1_ESM.xlsx-Table_S1-Unnamed_9

Genes (11): ATG12, ATG16L1, ATG3, ATG5, ATG7, GABARAP, GABARAPL1, GABARAPL2, MAP1LC3A, MAP1LC3B, MAP1LC3C
Column: 41598_2025_23772_MOESM1_ESM.xlsx-Table_S1-Unnamed_10

Genes (5): UBA5, UFC1, UFL1, UFSP1, UFSP2
Column: 41598_2025_23772_MOESM1_ESM.xlsx-Table_S1-Unnamed_12

Genes (50): CARM1, DOT1L, EHMT1, EHMT2, KDM1A, KDM1B, KDM2A, KDM2B, KDM3A, KDM3B, KDM4A, KDM4B, KDM4C, KDM4D, KDM5A, KDM5B, KDM5C, KDM5D, KDM6A, KDM6B, KDM7A, KMT2A, KMT2B, KMT2C, KMT2D, NSD1, NSD2, NSD3, PHF8, PRDM9, PRMT1, PRMT2, PRMT3, PRMT5, PRMT6, PRMT7, PRMT8, PRMT9, SETD1A, SETD1B, SETD2, SETDB1, SETDB2, SETMAR, SMYD2, SMYD3, SMYD4, SMYD5, SUV39H1, SUV39H2
Column: 41598_2025_23772_MOESM1_ESM.xlsx-Table_S1-Unnamed_13

Genes (53): ALG1, ALG12, ALG2, ALG3, ALG5, ALG6, ALG8, ALG9, B3GNT2, B3GNT3, B3GNT4, B3GNT5, B3GNT6, B3GNT7, B3GNT8, B3GNT9, B4GALT1, B4GALT2, B4GALT3, B4GALT4, B4GALT5, B4GALT6, B4GALT7, DPAGT1, DPM1, DPM2, DPM3, GALNT1, GALNT10, GALNT11, GALNT12, GALNT13, GALNT14, GALNT15, GALNT16, GALNT17, GALNT18, GALNT2, GALNT3, GALNT4, GALNT5, GALNT6, GALNT7, GALNT8, GALNT9, MGAT1, MGAT2, MGAT3, MGAT5, OSTC, PDCD11, STT3A, STT3B
Column: 41598_2025_23772_MOESM1_ESM.xlsx-Table_S1-Unnamed_14

Genes (33): ABL1, AKT1, AKT2, AKT3, CAMK2A, CAMK2B, CAMK2D, CAMK2G, DUSP1, DUSP2, DUSP3, EGFR, JAK1, JAK2, JAK3, MAP2K1, MAP2K2, MAPK1, MAPK3, PDGFRB, PPP1CA, PPP1CB, PPP1CC, PPP2CA, PPP2CB, PRKACA, PRKACB, PRKACG, PTPN1, PTPN11, PTPRC, SRC, TYK2
Column: 41598_2025_23772_MOESM1_ESM.xlsx-Table_S1-Unnamed_15

Genes (126): ABRAXAS2, ADRM1, ATXN3, ATXN3L, ATXN7L3, BABAM1, BABAM2, BAP1, BRCC3, CYLD, EIF3F, ENY2, HIF1A, IKBKG, JOSD1, JOSD2, MAP3K7, MDM2, MINDY1, MINDY2, MYC, MYSM1, NLRP3, OTUB1, OTUB2, OTUD1, OTUD3, OTUD4, OTUD5, OTUD6A, OTUD6B, OTUD7A, OTUD7B, OTULIN, PSMD14, RIPK1, RPS27A, SPATA2, STAMBP, STAMBPL1, TNFAIP3, TP53, TRAF2, TRAF3, TRAF6, UBC, UCHL1, UCHL3, UCHL5, USP1, USP10, USP11, USP12, USP13, USP14, USP15, USP16, USP17L1, USP17L10, USP17L11, USP17L12, USP17L13, USP17L15, USP17L17, USP17L18, USP17L19, USP17L2, USP17L20, USP17L21, USP17L22, USP17L24, USP17L25, USP17L26, USP17L27, USP17L28, USP17L29, USP17L3, USP17L30, USP17L4, USP17L5, USP17L8, USP18, USP19, USP2, USP20, USP21, USP22, USP24, USP25, USP26, USP27X, USP28, USP29, USP3, USP30, USP31, USP32, USP33, USP34, USP35, USP36, USP37, USP38, USP39, USP4, USP40, USP42, USP44, USP45, USP46, USP47, USP48, USP49, USP5, USP51, USP6, USP7, USP8, USP9X, USP9Y, VCPIP1, WDR20, WDR48, YOD1, ZC3H12A, ZRANB1
Column: 41598_2025_23772_MOESM1_ESM.xlsx-Table_S1-Unnamed_16

Genes (187): AADAC, AAMP, ABAT, ABCA3, ABCB7, ABCD2, ABCF1, ABL2, ABO, ACACB, ACADL, ACADVL, ACAN, ACHE, ACP2, ACRV1, ACTA1, ACTA2, ACTG1, ACTN2, ACVRL1, ACYP2, ADAM8, ADARB2, ADCY3, ADCY8, ADCYAP1R1, ADD1, ADH1B, ADH5, ADM, ADORA3, ADRA1D, ADRA2B, ADSL, ADSS2, AFM, AGTR2, AHCY, AIF1, AIRE, AK1, AK2, ALAS2, ALCAM, ALDOC, ALOX12, ALOX15, ALPI, ALPL, AMBN, AMHR2, AMPD1, ANGPT2, ANXA3, AP1G1, APAF1, APBB1, APLNR, APOC3, ARAF, ARCN1, ARF4, ARG1, ARHGAP6, ARL1, ART1, ASGR2, ATIC, ATP5PF, ATP6V1C1, AVP, AZU1, BAD, BDKRB2, BGN, BIK, BLK, BMPR1A, BMX, BUB1B, C1QA, C3AR1, CA1, CA4, CA6, CA8, CACNB1, CALM1, CALML3, CAMLG, CASP5, CASP8, CAV3, CBR3, CCNG1, CCNT2, CCR3, CCR4, CCR7, CD19, CD1A, CD1B, CD1C, CD2, CD27, CD28, CD34, CD3D, CD3E, CD3G, CD4, CD40LG, CD5, CD6, CD70, CD80, CD8A, CD8B, CDH15, CDH6, CDK1, CDK4, CDKN1C, CEACAM3, CEACAM8, CENPA, CHD4, CHRNE, CLC, CLCN7, CLDN4, CLK1, CNN1, COL10A1, COPA, COPB1, COX10, COX6C, CRHBP, CSHL1, CSNK1A1, CTLA4, CXCR5, DCT, DCTD, DHX8, DSG3, ENTPD2, EPHA3, EVC, F3, FASLG, FCER1A, FCN1, FGF7, FLNB, FLT1, FLT3, FLT4, FXN, GJA4, GP1BA, GPR15, GZMB, GZMH, GZMK, HTR7, IFNG, IL2RB, IL5, KLRD1, KRIT1, MS4A2, MS4A3, NQO1, PHKG1, RERE, RHOA, RPN2, RUNX2, SCGB2A2, SFN, SLC25A20, TNFRSF17, TNFSF8, TOR1A
Column: 41598_2025_23772_MOESM1_ESM.xlsx-Table_S3-Unnamed_1

Genes (243): ABCD1, ABCD2, ACACB, ACADL, ACADS, ACADVL, ACAN, ACAT1, ACE, ACP2, ACP5, ACTA1, ACTG2, ACTL6A, ACTN2, ACVR2B, ADCY2, ADCY3, ADCY8, ADH1A, ADH1B, ADH5, ADORA1, ADPRH, ADRA1B, ADRA2A, ADRA2B, ADSS2, AGTR2, AIF1, AK1, ALAS2, ALCAM, ALDOA, ALDOC, ALK, ALOX12, ALOX15, ALOX15B, ALPL, AMD1, AMHR2, AMPD1, ANGPT2, ANXA1, ANXA11, ANXA3, AP1B1, AP1S1, APAF1, APOA1, AQP9, ARF4, ARF5, ARHGAP6, ARL1, ARR3, ARSB, ART4, ASGR2, ASPA, ATOX1, ATP1A2, ATP1A3, ATP2A2, ATP5MC3, ATP5PF, AVP, AZU1, BAD, BCS1L, BLK, BMP3, BMP8B, BMPR1A, BMX, BRCA1, BST2, BTK, C1QA, C1QB, C7, C8G, CA1, CA4, CA6, CALM1, CALML3, CAPN3, CAPZB, CASP5, CASP8, CASQ2, CBL, CBR3, CCNB1, CCNT2, CCR4, CCR7, CCR8, CD19, CD1A, CD1B, CD1C, CD1E, CD2, CD247, CD27, CD28, CD33, CD37, CD3E, CD3G, CD4, CD40LG, CD48, CD5, CD52, CD5L, CD6, CD7, CD72, CD79A, CD86, CD8A, CD8B, CDC27, CDH15, CDH16, CDH3, CDK4, CDKN1C, CEACAM3, CEBPE, CENPE, CETN2, CETP, CFAP410, CHIT1, CHRNE, CLC, CLCN1, CLCN2, CLDN4, COL11A1, COL17A1, COMP, COPA, COPB1, COX6C, CPA3, CRHBP, CRYGD, CSF2, CSF3R, CSHL1, CSTA, CSTF1, CTLA4, CTSW, CX3CR1, CXCR3, CXCR5, CYC1, DDOST, DEFA4, DLAT, DNASE1L3, DNTT, DPT, DRP2, DSC2, DVL1, EDN2, EEF1D, ELN, ENTPD3, EPB42, EVC, EXTL1, F13A1, F2RL2, F3, FASLG, FCAR, FCGR3B, FCN1, FGR, FKTN, FLT3, FLT4, FMO1, FTL, FUT7, GATA1, GDNF, GIPR, GJA4, GJB5, GNG3, GP1BA, GPR25, GZMA, GZMB, GZMH, HAS1, HBD, HYAL2, IFNG, IL13, IL1A, IL2RA, IL2RB, IL3RA, IL5, KLRD1, LAG3, LGALS1, LPAR4, MLANA, MMP17, MS4A1, MS4A2, MS4A3, NCR1, NPY5R, PCCB, PF4V1, PHKG1, PRMT2, PTGDR, RARA, RHOA, SELE, SFN, SLAMF1, SLC25A6, SLC31A1, SMAD5, TACSTD2, TIE1, TNFRSF17, TNFRSF8
Column: 41598_2025_23772_MOESM1_ESM.xlsx-Table_S3-Unnamed_2

Genes (275): ABCD1, ACAT1, ACP5, ACTN2, ADH1A, ADH1C, ADH5, ADH6, ADRA2A, ADRA2B, ADSL, AEBP1, AGXT, AK1, ALCAM, ALDH1A3, ALDH9A1, ALDOA, ALDOC, ALK, ALOX15B, ALPL, AMD1, AMPD1, ANK2, ANXA1, ANXA11, ANXA2, ANXA3, ANXA5, ANXA7, AP2A2, AP2S1, APLP1, APOA1, APOC3, AQP8, ARCN1, ARF4, ARHGAP6, ARL1, ARNT, ARSB, ART3, ART4, ARVCF, ASGR2, ASPA, ATOH1, ATP1B1, ATP1B2, ATP5MC3, ATP5PF, ATP6V0C, ATP6V1A, ATR, AVP, AZU1, BARD1, BCL2L11, BEST1, BGN, BIRC5, BLK, BMP3, BMPR1A, BMX, BNIP2, BPI, BUB1, C1QA, C1QB, C6, C7, C8G, CA4, CACNA1B, CACNA1C, CACNA1F, CACNB1, CALR, CAPN3, CASP5, CASP8, CCKAR, CCL13, CCNC, CCNT1, CCR3, CCR4, CCR8, CCT6A, CD19, CD1A, CD1B, CD1C, CD1E, CD2, CD22, CD247, CD27, CD28, CD34, CD37, CD3D, CD3E, CD3G, CD4, CD40LG, CD48, CD5, CD53, CD5L, CD6, CD7, CD70, CD72, CD79B, CD80, CD86, CD8A, CD8B, CDH15, CDK7, CDKN1C, CEACAM3, CEACAM4, CENPF, CFAP410, CFP, CHD4, CHRNG, CLC, CLEC1A, CNN1, CNTFR, COL10A1, COL17A1, COMP, COPB1, CPA3, CR1, CRHBP, CSF1, CSF1R, CSF2, CSNK1A1, CSTA, CTLA4, CTSW, CX3CR1, CXCR1, CXCR5, CYBB, CYP19A1, DBI, DCTD, DLAT, DNA2, DNAJB1, DNASE1L3, DNTT, DSC1, DSC2, DSG3, DYNC1LI2, EDN2, EEF1D, ELF3, ELN, EPB42, ERG, F13A1, FABP7, FASLG, FCAR, FCER1A, FCER2, FCGR3B, FCN1, FDX1, FGB, FGR, FKBP2, FKTN, FLNB, FLT1, FLT3, FLT4, FMNL1, FOXD1, FUT7, FXN, GABRR2, GGCX, GIPR, GJA3, GLB1, GP1BA, GPD1, GPR183, GPR27, GRB7, GSDME, GSTM5, GYPA, GZMB, GZMK, H3-3B, HAS1, HBD, HLA-DOA, HTR2A, HTR2B, IFNG, IGLL1, IL12B, IL13, IL16, IL2RA, IL5, INSM1, KCNN3, KDR, KIF22, KLRD1, KRT5, LAG3, LIM2, MAD2L1, MAPK12, MAPK14, MLANA, MS4A1, MS4A3, MUSK, MYF5, NDUFS4, PF4V1, PHKG1, PI4KB, PLA2G5, PLCL1, PLS3, PNMT, PRB3, PRSS8, PTGDR, PTPN4, RANGAP1, RARA, RHAG, RHOA, RHOC, RHOG, S100G, SELE, SELP, SELPLG, SFN, SLC25A6, SMAD5, SNRPC, SPTAN1, SSR1, SSX5, TACSTD2, TATDN2, TIE1, TNFRSF8, TNFSF8, TOR1A, TRPM1, VWF, XCL1
Column: 41598_2025_23772_MOESM1_ESM.xlsx-Table_S3-Unnamed_3

Genes (303): ABCD1, ADH1A, ADH1B, ADH1C, ADH6, ADPRH, AFM, AKT2, ALCAM, ALK, ALOX15B, AMPD1, ANGPT2, ANXA1, ANXA11, ANXA5, ANXA7, AP1M2, AP2M1, AP2S1, APOC3, APOD, ARF1, ARF4, ARF5, ARHGAP4, ARHGAP6, ARL1, ARPC1A, ART1, ART4, ARVCF, ASPA, ATF1, ATP1A3, ATP1B3, ATP2B2, ATP5MC1, ATP5PF, ATP6V0A1, ATP6V0C, ATP6V1A, ATP6V1C1, ATP6V1E1, AVP, BAG2, BCL2A1, BGN, BMP8B, BMPR1A, BMX, BPI, BRCA1, BUB1, BYSL, C7, C8A, CA4, CACNA1B, CACNA1C, CACNA1F, CACNB1, CALML3, CAMLG, CAPN3, CAPRIN1, CASP8, CASQ2, CBL, CCL13, CCL17, CCL21, CCL8, CCNA2, CCR3, CCR4, CCR6, CCR7, CCR8, CD19, CD1A, CD1B, CD1C, CD1E, CD2, CD22, CD247, CD27, CD28, CD37, CD3D, CD3E, CD3G, CD4, CD40LG, CD5, CD52, CD5L, CD6, CD7, CD79A, CD79B, CD80, CD8A, CD8B, CDH15, CDH9, CDKL5, CENPE, CHRNB2, CHRNE, CLDN5, CNN1, COL11A1, COL4A1, COMP, COPA, CPA3, CRHBP, CRX, CSF2RB, CSHL1, CSTA, CTLA4, CTSG, CTSK, CTSW, CX3CR1, CXCL9, CXCR1, CXCR2, CXCR3, CXCR5, CYP19A1, CYP27B1, DAB1, DBI, DCTD, DCTN1, DDOST, DDX1, DEFA4, DES, DHX15, DIDO1, DLAT, DNAJB1, DNTT, DPAGT1, DPT, DR1, DRP2, DSC1, DSC3, DSG3, DYNC1LI2, EFNA1, EIF3E, ENTPD2, EPS15, EPYC, ERCC1, ERG, ERN1, EXTL1, F3, FABP7, FCAR, FCER2, FCGR3B, FCN1, FDX1, FGF7, FKTN, FLT3, FOLR2, FOXC2, FOXF1, FPR2, FPR3, FZD2, GAPDH, GDNF, GJA3, GJB5, GLG1, GNLY, GPD1, GPLD1, GPR15, GPR25, GRIK4, GSTM5, GYPA, GYPB, GYPE, GZMB, GZMK, GZMM, H2BC3, H3C1, HCRTR1, HDC, HDLBP, HEXA, HIC1, HOXA11, HP, HTR7, HUS1, HYAL2, IDH3A, IGLL1, IL12B, IL13, IL16, IL18RAP, IL1A, IL3RA, IRF3, IRF4, ISLR, ITGB4, ITK, KCNQ2, KDR, KEL, KIF22, KRT1, KRT14, KRT2, LAD1, LAG3, LBP, LPAR4, LTC4S, MAD2L1, MASP1, MPL, MPO, MS4A1, MS4A3, MSR1, MUSK, MYBPH, MYH7, NCR1, NFATC4, NMUR1, NR2E3, OCA2, ODC1, P2RX1, PCNT, PDE6G, PDE6H, PLA2G1B, PLCL1, PLP2, PLS3, PNOC, POLR2G, PPM1B, PRF1, PRKAG1, PRSS8, PSMD3, PTGDR, PTPN4, PTPRCAP, RANGAP1, RARA, RGS1, RHOC, RHOG, RNASE2, S100A12, S100B, SELE, SELP, SFN, SGCA, SLC25A20, SLPI, SMARCC2, SOD1, SOX18, SPIB, SPTA1, SYPL1, TACSTD2, TEK, TIE1, TMED1, TMEM11, TNFRSF17, TNFSF8, TOR1A, TRADD, TSPO, VWF, XCL1, ZNF236
Column: 41598_2025_23772_MOESM1_ESM.xlsx-Table_S3-Unnamed_4

Genes (311): ABCD1, ADH1B, ADH1C, ADRA1A, AFM, AGT, ANXA2, ANXA3, ANXA5, ANXA7, APOC3, AQP8, ARF4, ARHGAP6, ARHGEF15, ARID3A, ARNT, ARSB, ART1, ART3, ASGR2, ASPA, ATF6B, ATOX1, ATP1B1, ATP1B2, ATP1B3, ATP2A2, ATP5PF, ATP6V0C, ATP6V1A, ATP6V1C1, ATP6V1G2, ATP7B, AURKA, AVP, AVPR1A, B3GNT3, BCL2L11, BEST1, BLVRA, BMP8B, BMPR1A, BMX, BPI, BST1, BTF3, BTK, BUB1B, BUB3, C1QA, C1QB, C1S, C3AR1, C8G, CACNA1C, CACNB3, CAD, CAMP, CAPN3, CAPZB, CASP10, CASP5, CASP8, CAV2, CCL13, CCL17, CCL18, CCL22, CCNA2, CCNF, CCR7, CCR8, CD19, CD1B, CD1C, CD1E, CD22, CD27, CD28, CD300C, CD37, CD3E, CD3G, CD40LG, CD5, CD52, CD63, CD72, CD79A, CD80, CD8A, CD8B, CDH3, CDH9, CDKL5, CEACAM1, CEACAM3, CEBPE, CENPA, CETP, CFP, CHIT1, CKM, CLDN5, CLEC3B, CLIP1, CLTA, COL19A1, COL1A1, COLEC10, COPA, COX4I1, CPA3, CPE, CRHBP, CRYGD, CSNK1A1, CSNK1D, CTLA4, CTSK, CX3CR1, CXCR2, CXCR6, CYP19A1, CYP27B1, DAB1, DBI, DCC, DCTN1, DDOST, DDX10, DDX3X, DEFA4, DHX15, DLAT, DNTT, DR1, DSC1, DSC3, DSG3, DYNC1LI2, EEF1D, EGFR, ELK1, EPB42, EPYC, ERG, ERN1, FABP7, FANCG, FBL, FCER1A, FCN1, FDX1, FEN1, FGF7, FGR, FKBP2, FLT3, FOLR2, FOXC2, FOXD1, FPR2, FPR3, FTL, GIPR, GJB5, GLG1, GNG3, GPC4, GPD1, GPR15, GPR27, GRSF1, GSTM5, GUCA1A, GYPB, GYPE, GZMB, GZMK, H2BC3, H3-3B, H3C1, HADHA, HAND2, HAS1, HBB, HBD, HBEGF, HDC, HEXB, HLA-DQA1, HMOX2, HOXA3, HOXD1, HP, HPGDS, HSPA6, HTR2B, HYAL2, IGLL1, IL2RA, IL2RB, IL3RA, IL5RA, INPP4A, IRF4, ISLR, ITGB4, ITGB6, ITK, JAK3, KALRN, KCNA5, KCNJ13, KCNN3, KDR, KLRD1, KRT1, KRT2, KRT6B, LAMA5, LAMP1, LBP, LY9, LYL1, LZTR1, MEFV, MLLT1, MMP17, MMP19, MNAT1, MPL, MS4A1, MS4A3, MYF5, MYL1, MYL4, MYO16, MYOG, NCK1, NCR1, NEUROD2, NPAT, NPR1, NTRK1, NUBP1, NXT1, P2RX1, PF4V1, PFN2, PGLYRP1, PHOX2A, PKD2L1, PLCG1, PLCL1, PLIN1, PLS3, POU2F2, PPM1B, PRELP, PSMA6, PTGDR, PTGIR, RAPGEF1, RBL2, REV1, RGS13, RHOA, ROBO4, RPL10, RRM2, RUVBL2, S100A10, S100B, SCT, SELE, SELP, SERPINB5, SFN, SGCD, SIM1, SLPI, SMAD2, SNRPC, SOX10, SPIB, SSR4, SSX3, STAM, STXBP2, SYPL1, TACSTD2, TIE1, TKTL1, TMED7, TNFRSF13B, TNFRSF17, TNFSF8, TNXB, TP53TG5, TSPO, UPK3A, VWF, XCL1, XIAP, ZAP70, ZMYM4, ZNF16, ZNF236
Column: 41598_2025_23772_MOESM1_ESM.xlsx-Table_S3-Unnamed_5

Genes (336): ACE, ADAMTS12, ADAMTS8, ADH1C, AFM, AGT, AGTR2, AGXT, ALDH1A2, ANXA2, ANXA3, AP1M2, APOC3, ARCN1, ARF3, ARHGAP6, ARHGEF15, ARL2, ARSA, ART3, ASGR2, ATOX1, ATP1A2, ATP1B2, ATP2A2, ATP2A3, ATP6V0A1, ATP6V0C, ATP6V1C1, AVPR1A, BAD, BAG2, BCL2A1, BGN, BLK, BMP8B, BPI, BRCA1, BTF3, BTK, BTN2A1, BYSL, C1QA, C1QB, C1S, C3AR1, CA8, CACNA1C, CACNA1E, CALM1, CALR, CAMLG, CAPN3, CAST, CAV1, CAV2, CBLC, CCL13, CCL17, CCL18, CCL23, CCL8, CCNF, CCR6, CCR7, CD163, CD180, CD19, CD1A, CD1C, CD1E, CD2, CD22, CD34, CD37, CD3G, CD4, CD40LG, CD48, CD5, CD52, CD6, CD63, CD7, CD72, CD79A, CD79B, CD80, CD86, CD8A, CD8B, CD9, CDC20, CDH11, CDH9, CDK2AP1, CEACAM8, CENPI, CETP, CFAP410, CFP, CHIT1, CHRNB2, CLC, CLCN7, CLDN5, CLEC1B, CNMD, CNR1, COL14A1, COL17A1, COL19A1, COL1A2, COL3A1, COLQ, COPB1, COXFA4, CPA3, CRABP1, CRHBP, CSF3R, CSNK1G3, CTLA4, CTSG, CX3CR1, CXCR1, CXCR2, CXCR3, DAGLA, DDX47, DEFA5, DHX9, DIPK2B, DNAJB1, DNASE1L3, DNTT, DOLK, DPAGT1, DPT, DSC1, DSC3, DSG3, EDN2, EEF1D, EFNB1, EIF2B2, EIF4E2, ENTPD2, EPYC, ERCC1, ERCC3, ERCC8, ERG, ERN1, ESR2, EVPL, F3, FCAR, FCER1A, FCGR3B, FDPS, FEN1, FGR, FKTN, FLT3, FMO2, FOLR2, FPR2, FXN, GDF5, GGCX, GIPR, GJB5, GNAS, GOLGA3, GOLGA4, GPC4, GPD1, GPR15, GPR171, GPR25, GPR27, GPR4, GRIA3, GRSF1, GSTM5, GYPE, GZMA, GZMH, H4C6, HAND2, HAS1, HAUS3, HBB, HDC, HEXA, HIC1, HK3, HMBS, HOXA11, HOXA7, HPD, HS3ST2, HSPA6, HTR2A, HYAL2, IDH3A, IGLL1, IL12B, IL18RAP, IL1A, IL2RB, IL5RA, IPCEF1, IPO5, IRF3, ISLR, ITGAX, ITGB6, JAK3, KALRN, KCNA2, KCNA5, KCNJ1, KCNMB1, KCNN3, KLF1, KLRD1, KRT1, KRT7, L1TD1, LBP, LHX1, LILRA1, LPAR4, MAK, MASP1, MBD4, MCF2L2, MED1, MMP19, MMRN1, MPL, MPO, MRPS2, MS4A1, MS4A2, MS4A3, MSTN, MYBPC2, MYBPH, MYL1, MYL4, MYOD1, MYOM1, NCAPD3, NCR1, NDUFA8, NDUFA9, NFATC4, NFKB1, NMUR1, NOVA2, NPAS1, NPAT, OCA2, OGN, OXA1L, P2RY13, PCCB, PCDH8, PCDHA2, PGLYRP1, PKP4, PLIN1, PLS3, PNMT, PNOC, PNP, POLD2, POLE2, PPP1R1A, PRELP, PRKAG1, PRMT2, PRSS8, PSD, PTK6, PTPN6, PTTG1IP, RAPSN, RBMS1, RGS6, RHOC, RNASE2, RNF216, RNGTT, ROBO4, RPL3L, RPS19, RRAS2, SACM1L, SELP, SERPINI2, SFN, SGCA, SH2D1A, SLAMF1, SLC1A7, SNPH, SNX2, SOX10, SOX15, SPIB, SSR4, STAM, STAP1, SYCP1, TBCC, TGM5, TIE1, TKTL1, TNC, TNFSF18, TNFSF8, TNP2, TPM3, TRADD, TSPO, TTN, TYR, UCP3, VENTX, VPREB1, VWF, WRAP53
Column: 41598_2025_23772_MOESM1_ESM.xlsx-Table_S3-Unnamed_6

Genes (346): ABCA6, ACTL6B, ADAMDEC1, AFM, AGXT, AHSG, AIMP1, ALDH1A2, ALDOB, ANKRD55, ARF4, ARG1, ARHGEF15, ARL1, ASTE1, ATF1, ATP1A2, ATP2A1, ATP2A3, ATP2B2, ATP2B3, ATP5MC1, ATP6V1A, ATP6V1C1, ATP6V1E1, AUP1, BAG3, BMP4, BMP8B, BMPR1A, BNIP2, BPI, BTK, BUB1, C11orf16, C1QB, C3AR1, C4BPA, C7, C8G, CACNB1, CACNB4, CALR, CAMK2A, CAMLG, CAMP, CASP10, CAV1, CBLC, CCL13, CCL17, CCL18, CCL19, CCL24, CCNG1, CCR3, CCR4, CCR7, CCR9, CD19, CD1E, CD2, CD22, CD247, CD27, CD28, CD2AP, CD37, CD3D, CD40LG, CD48, CD5, CD6, CD63, CD72, CD79A, CD79B, CD80, CD86, CD8B, CD9, CDK1, CDK4, CDKN3, CEACAM1, CEBPE, CEP55, CETN2, CETP, CFP, CLC, CLDN5, CLEC10A, CLEC11A, CLNS1A, CLU, COL14A1, COL3A1, COL4A1, COXFA4, CPA3, CPE, CRHBP, CRMP1, CRTAM, CRYGD, CSF2RB, CSNK1D, CSTA, CTLA4, CTNNA3, CTNNBL1, CTSW, CUL7, CXCR1, CXCR2, CXCR6, CYP19A1, DCTN1, DENND1A, DNAJB1, DNAJB14, DNMT1, DNTT, DPT, DRG2, DSG3, DUSP8, EFNA2, ELANE, ELK1, EMCN, EPCAM, EPHB2, ERCC8, EREG, ERG, ESYT1, FCAR, FCER1A, FCGR3B, FEZ2, FGFBP1, FIBP, FKBP15, FKBP2, FKTN, FLT4, FOXC2, FOXD2, FPR2, FPR3, FTL, FZD2, GABRA6, GJB3, GLRX5, GLUD1, GNLY, GOLGA4, GP6, GPR137B, GPR15, GPR171, GPR25, GPR3, GRK6, GRM6, GRSF1, GSTM5, GTF3C1, GYPA, GZMB, GZMH, GZMK, GZMM, HAND2, HAS1, HBB, HBD, HDAC6, HDC, HDLBP, HES2, HIC1, HLA-DQB2, HNRNPAB, HNRNPL, HOXA10, HOXD1, HS3ST2, HSF4, HTR2B, HTR3A, IBSP, ICOS, IDUA, IGBP1, IL16, IL18RAP, IL1A, IL2RA, IL5RA, INHBC, IPCEF1, ITGA9, ITGAX, KCNA5, KDR, KIF26B, KIF5A, KLHL26, KLRB1, KLRD1, KPNB1, KRT2, KRT6A, KRT6B, KSR1, LAD1, LAG3, LAIR2, LAPTM4B, LBP, LIM2, LIMS1, LPAR4, LRP2BP, LRP4, LY6H, LY86, LY9, MBD4, MEFV, MICB, MMP25, MMRN1, MMRN2, MS4A1, MSR1, MTRF1, MYBPC1, MYCT1, MYF5, MYL11, MYL4, MYOG, NCKAP1, NCR1, NDUFS5, NFATC4, NMUR1, NR2F6, NUP98, NXT1, OGN, P4HB, PARN, PCNT, PDE6G, PGK1, PHLDA2, PIR, PKD2L1, PKMYT1, PLA2G5, PLCL1, PLIN1, PLP2, PLXDC1, PNMT, PNOC, PPM1G, PPP2R1B, PPWD1, PRDM4, PRELP, PREPL, PRG2, PRKG1, PRTN3, PTGDR, PTPN6, RAD17, RALA, RAPSN, RARA, RBL2, RGS11, RGS6, RGS9, RHOA, RHOC, RHOG, RNGTT, ROBO4, RPA3, RRP1B, RUNX1, RUNX3, RYR3, S100A12, S1PR2, SCAMP2, SCT, SDC4, SEC14L5, SEMA3F, SEMA6B, SERPINH1, SFN, SHQ1, SIM1, SLC1A2, SLC4A1, SP140, SPATS2, SPIB, SPTAN1, SSR1, STAR, STUB1, SULT2B1, TACO1, TCL1A, TCOF1, TEC, TF, TFCP2, TLR7, TNFRSF8, TNFSF18, TP53TG5, TPP1, TRAF1, TREM1, TRIM27, TSPAN32, TSPO, TYRP1, UFC1, VPREB3, VPS52, VWF, ZNF236, ZNRF4
Column: 41598_2025_23772_MOESM1_ESM.xlsx-Table_S3-Unnamed_7

Genes (365): ABTB2, ACD, ACSBG1, ADAMDEC1, ADAMTS12, ADAMTSL2, ADIPOQ, AHSG, AHSP, ALB, ALDH1A2, ALDH2, AP1M2, APOF, ARHGAP6, ARHGEF15, ARL1, ARNT, ARPC5L, ART4, ASTE1, ATP1B3, ATP2A1, ATP2B2, ATP5PF, ATP6V0A1, ATP6V0C, ATP6V1G2, BAG2, BANP, BEST1, BLVRA, BMX, BNIP2, BTF3, BTNL8, C1QA, C3AR1, C8G, CA1, CA3, CACNA1C, CALB1, CAMKV, CAPN2, CAPN3, CASP10, CASP5, CASQ1, CAV1, CAV2, CAV3, CCL13, CCL17, CCL19, CCL22, CCL23, CCR1, CCR3, CCR4, CCR6, CCR7, CCR8, CD160, CD209, CD22, CD247, CD28, CD33, CD34, CD37, CD3G, CD40LG, CD48, CD53, CD63, CD7, CD70, CD72, CD79A, CD86, CD93, CDH6, CDK1, CDK2, CEACAM8, CENPF, CEP55, CETN2, CFP, CHIT1, CISD1, CLCN7, CLEC1A, CLEC1B, CLNS1A, CLTA, CNN1, COL10A1, COL14A1, COL5A1, COX4I1, CRABP1, CRH, CRHBP, CRTAM, CRYGD, CSF2RB, CSF3R, CSNK1G3, CTBP1, CTLA4, CTRB2, CTSG, CTSW, CXCL9, CXCR2, CXCR6, CYP27B1, DAB1, DDX3X, DEFA4, DERL2, DNAJA2, DNAJB1, DNAJB14, DNAJC4, DNASE1L3, DSC1, DYNC1LI2, DYNLT1, EBF2, ELN, ELP3, EMCN, ENO1, EPCAM, EREG, EVPL, EXTL1, F13A1, FAM124B, FARP2, FAT2, FCER1A, FCRL2, FGF7, FGF8, FGL2, FH, FLT1, FLT3, FLT4, FOXD1, FOXM1, FPR2, FUS, GABRR2, GCK, GEMIN7, GFRA2, GGA2, GJB5, GLI2, GMIP, GOLGA1, GOLGB1, GP6, GPR27, GPR3, GRM7, GSTM5, GTF3C1, GYPA, GYPB, GZMB, GZMH, GZMK, H1-1, H2BC3, HBD, HIC1, HIF1A, HK3, HLA-DQA1, HLA-DQB2, HLCS, HMGB2, HNRNPL, HOXA11, HOXA3, HPGDS, HRC, HS3ST3B1, HTR1B, HYAL2, ICOS, IFNG, IGLL1, IL10RA, IL1A, IMPACT, INHBC, ISLR, ITGA2B, ITGB4, ITK, JAG2, KANK3, KCNK13, KCNK7, KCNN3, KLRG1, KRT1, KRT7, LAG3, LAMA3, LHX1, LILRB2, LONP1, LPAR4, LTA, LTF, LTK, LY6D, LY9, MAP3K7, MAPK3, MED1, MEFV, MFAP3, MGAT5, MMP19, MMRN1, MMRN2, MNDA, MORF4L2, MPL, MS4A1, MS4A2, MS4A6A, MTRF1, MYBL2, MYH7, MYL11, MYL4, MYO15A, NCAN, NCR1, NDFIP1, NDUFS5, NUP37, P2RY13, P2RY14, PARP11, PAX5, PCNT, PDE1B, PGK1, PHF20, PHF3, PI3, PITPNA, PLA2G1B, PLCG1, PLIN1, PLS3, PNOC, PNP, POLDIP3, POLE2, POLR2G, POU3F3, PPP1R1A, PPP2R1B, PRB3, PRELP, PRF1, PRG2, PRKG2, PSG11, PSMA6, PTGER3, PTPN4, PTTG1, RAB25, RAB7A, RAD17, RAG2, RANGAP1, RAPSN, RBL2, RBMS1, RGS1, RGS13, RHAG, RING1, RNASE2, RNF7, ROBO4, RPLP2, RUNX1, RUNX2, S100A12, S100G, S1PR2, SCAMP3, SCARF1, SCT, SEC24A, SH2D1A, SH3BP2, SIT1, SLAMF1, SLC11A1, SLC16A6, SLC31A1, SLC4A1, SLC66A1, SLCO5A1, SLPI, SNED1, SNX2, SOX10, SOX15, SP140, SPIB, SSR1, SSTR3, STAG3, STAM, STAR, STIL, TACSTD2, TBC1D5, TBX21, TBX4, TCL1A, TF, TIE1, TLL2, TLR7, TMEM212, TMEM39B, TNFRSF13B, TNFRSF17, TNFSF11, TNXB, TOMM20, TPSAB1, TRAF3, TRAPPC2L, TREM2, TSPO, TUBB1, TYR, UBA5, UNG, USO1, VPREB3, VWF, ZDHHC18, ZNF197, ZNF394, ZNF408
Column: 41598_2025_23772_MOESM1_ESM.xlsx-Table_S3-Unnamed_8

Genes (354): ABCF2, ACTR3, ADAMTS12, ADIPOQ, AHSP, ALB, ALDH2, ALDH3A2, ALDOB, AMBP, AMZ2, AP2M1, ARHGAP15, ARL1, ARL8B, ARR3, ARSB, ASAP2, ATP6V1E1, ATP6V1G2, BLVRA, BMP8B, BMX, BYSL, C1QA, C1QB, C3AR1, CA3, CA8, CACNA1C, CACNA1S, CAMK2B, CAMLG, CASP10, CASP8, CASQ1, CASQ2, CAST, CCL13, CCL17, CCL19, CCL22, CCL24, CCL25, CCNC, CCNG1, CCR1, CCR3, CCR4, CCR6, CCR7, CD180, CD209, CD22, CD27, CD34, CD40LG, CD52, CD53, CD7, CD72, CD79A, CD79B, CD9, CD93, CD96, CDC25C, CDC50B, CDC5L, CDH11, CDH6, CDK9, CDKL5, CEPT1, CETP, CFP, CHEK1, CHMP7, CIAPIN1, CILP, CLC, CLCA2, CLCN7, CLEC10A, CLEC1A, CLEC1B, COL14A1, COL19A1, COL1A1, COL6A1, COL6A3, COLQ, COMP, COX5B, CPA3, CRMP1, CRTAM, CRYGD, CSF3R, CSNK2A2, CTLA4, CTNNA1, CTSG, CTSW, CXCR2, CYBB, DAD1, DAGLA, DDX5, DEFA4, DENR, DLEC1, DMWD, DNAJB1, DNASE1L3, DNMT1, DNTT, DOC2B, DPP8, DPYS, DSC3, DSP, EBF2, EIF2B2, EIF4G2, EIF5, EMCN, ENTPD1, EPN2, EPX, ERCC3, ERG, ERLIN1, ERN1, ESYT1, EXOC1, EXT2, F13A1, FAT2, FBXL8, FCAR, FCER2, FCRL2, FGR, FKTN, FLT1, FLT3, FOXC2, FSCN2, GDF10, GIPR, GJA4, GJB3, GNG3, GOLGA4, GPI, GPLD1, GPN3, GPR137B, GPR18, GPR3, GPR4, GRK6, GSG1, GYPE, GZMB, GZMH, GZMK, H1-3, H3-3B, H4C3, HAMP, HAND2, HAS1, HBD, HEXA, HMBS, HOXB8, HPGDS, HS3ST3B1, HTR2B, HYAL2, IBSP, ICOS, IFNG, IFRD2, IGLL1, IKZF4, IL17B, IL2RB, IMPDH1, IPO7, IRF6, ISLR, ITGB6, ITGB7, ITIH3, ITIH4, JAK3, KANK3, KCNAB2, KCNJ1, KCNK10, KIF20A, KRT1, KRT5, KRT6B, KSR1, LAD1, LAMB3, LGALS1, LILRA5, LILRB2, LILRB4, LIMS1, LMTK1, LSM2, LTC4S, LYST, MBD4, MCF2L2, MCTS1, MEFV, MGAT2, MICB, MLH3, MMP11, MMRN2, MPHOSPH6, MPO, MRPS2, MS4A6A, MUSK, MYL1, MYOM1, NCK1, NCKAP1, NFATC4, NFKB1, NFYA, NOL12, NPHP4, NPRL2, NPY2R, NXPH3, ONECUT1, OXA1L, P2RY14, PAX5, PCCB, PCLAF, PCNT, PDCD1, PHKB, PKLR, PLCL1, PLXNC1, PNOC, POU6F1, PPP1R1A, PPP2R1B, PRELP, PRF1, PRG2, PRMT2, PRTN3, PSG11, PSMB5, PSMD10, PTCRA, PTGDR, PTGER1, PTGER3, PTGES3, PTGIR, PTN, PTTG1IP, PVRIG, QPCT, RASA2, RBMS1, RHAG, ROBO4, RPL14, RUFY1, RUNX1, RUNX3, S100A12, S100A14, SELE, SFN, SH2D1A, SIGLEC6, SIGLEC8, SIRPG, SKI, SLC12A3, SLC25A44, SLC31A1, SLC35A2, SLC6A12, SMCP, SNRPC, SNRPD1, SOX15, SOX18, SP140, SPIB, SRC, SSR1, SSR4, STAB1, STMN4, STXBP2, SYPL1, TACR1, TBCC, TBX21, TBX4, TESK1, TMEM40, TMEM70, TNFRSF13B, TNFRSF8, TNFSF18, TNFSF8, TNNI1, TPO, TPSAB1, TRAF3, TREM1, TRPM6, TSPO, TUBB1, TUFT1, UBAP2, UBE2G1, UBE4A, UCP3, UMPS, UPK3A, USP36, VN1R1, VPREB1, VPS52, VPS54, WRAP53, XCL1, YIF1A, ZAP70, ZBP1, ZMYM3, ZMYND11, ZNF221
Column: 41598_2025_23772_MOESM1_ESM.xlsx-Table_S3-Unnamed_9

Paper: PMC12618648 (part 1 of 6)
